Gene lists read by software from the paper's tables and supplementary files (Rummagene). Names were converted to human gene symbols, whatever the organism studied; row order is not kept.

Genes (226): AASDHPPT, ABCC4, ABRAXAS2, ACADVL, AKAP9, ALDH16A1, ALDH3A2, ALDOC, ANK2, ANK3, ANKRD34A, ANXA3, ANXA7, AP2A1, AQR, ARFGAP1, ARFGEF1, ARHGEF16, ASS1, ATP5PB, ATP6V1A, ATXN2L, BCAS2, BICD2, BIRC6, BMS1, BOP1, BROX, CARS1, CDC40, CDC42BPG, CLPB, CLU, CNDP2, CNOT9, CNTN1, CPD, CPSF1, CRAT, CRK, CRNKL1, CST6, CUL2, CUL3, CUL4A, CUL4B, CYC1, DDB1, DDX17, DDX21, DDX27, DDX50, DHCR24, DHX36, DHX8, DIS3, DKC1, DNAJB1, DNMT1, DYNC1I2, DYNC1LI1, ECHS1, EEA1, EIF3D, ERAP1, ESF1, EXOC6, FAM120A, FANCI, FLII, FLNC, FOCAD, FUBP1, FUBP3, FUT8, GALNT2, GAR1, GAS1, GEMIN5, GLS, GMPPB, GMPS, GOLGA4, GSR, H1-5, H2BC13, HGS, HK2, HMGB3, HNRNPC, HNRNPR, HNRNPUL2, HSDL1, HSDL2, HSPB1, ICAM1, IGF2BP3, IGSF1, IK, INTS1, IPO4, ISYNA1, IVNS1ABP, LAMA5, LANCL1, LARS1, LMAN1, LNPEP, LSG1, MACF1, ME2, MRPL19, MTIF2, MYO6, MYOF, NAMPT, NCAM1, NCCRP1, NDUFAF5, NDUFS3, NDUFV1, NHLRC2, NOL11, NPLOC4, NUDT21, NUP214, NUP88, OGFOD1, OXSR1, PABPC1, PABPC4, PAFAH1B2, PAPSS1, PBDC1, PBRM1, PDCD11, PDS5A, PDXP, PEBP1, PGRMC2, PIK3CG, PKN2, PLCB3, PLXNB2, PM20D2, POLR1A, POLR1C, POLR2B, PPM1G, PPP4R3A, PRB1, PRKAG1, PRKRA, PRPF38A, PSMA5, PSMC5, RAB3GAP1, RBM28, RDX, RECQL, RELCH, RNF213, ROCK2, RPL10, RPL21, RPS5, RPS6KA5, RPS9, RRBP1, S100A6, SACM1L, SART1, SART3, SEC16A, SEC23B, SEC24D, SERPINB1, SLC25A10, SMARCC1, SMARCE1, SMC5, SMU1, SNRPA1, SNRPD3, SNW1, SON, SPINT1, SPRR2A, SPTBN2, SPTLC2, SRP54, SRSF3, SUPT16H, SYNCRIP, TARS2, THOC1, THOC5, TJP1, TMPO, TOP1, TOP2A, TP53BP1, TRA2B, TRIP11, TSLIG3B, TTC19, TUBB6, U2SURP, UBA6, UBE2T, UGDH, UHRF1, URB1, USP47, USP5, USP8, UTP20, UTRN, VIL1, VWA8, WDR36, XPO5, XPOT, YARS1, YBX1, ZFR
Column: mmc2.xlsx-Hoja1-SH-SY5Y_enriched

Genes (449): ACAA2, ACADM, ACADSB, ACADVL, ACAT2, ACBD3, ACTN1, ACTN4, ADGRL2, ADPGK, AHCTF1, AK2, AKAP9, AKR1A1, AKR1B1, ALDH3A2, ALDH4A1, ALDH5A1, ALDH7A1, ALG3, ANKRD34A, ANP32A, ANP32B, ANXA3, ANXA5, ANXA6, ANXA7, ANXA9, AP1G1, AP2A1, AP2M1, APPL1, AQR, ARCN1, ARHGDIA, ARMCX3, ASPSCR1, ATP13A1, ATP1B1, ATP1B3, ATP2B1, ATP2C1, ATP6V0D1, ATP6V1A, ATP6V1H, ATP7A, ATXN2L, AUP1, BCAT2, BRIX1, BZW2, CAB39, CACYBP, CALR, CALU, CANX, CAP1, CAPN1, CARM1, CASP3, CBR1, CDC23, CDC37, CDC5L, CDH1, CDHR1, CDK6, CENPV, CERS2, CFL1, CHD4, CHERP, CHMP6, CKAP5, CKMT1A, CLASP1, CLCF1, CLIC1, CLIC3, CLINT1, CLPTM1, CMBL, CNTN1, COPS2, CPNE1, CPSF3, CROCC, CRYL1, CTR9, CUL2, CUX1, DAP3, DCAF7, DCPH1, DDB1, DDX39A, DDX39B, DDX41, DDX42, DECR2, DHCR24, DHRS7, DIAPH2, DKC1, DLAT, DLST, DNAJA1, DNAJB11, DNAJC10, DNAJC13, DNAJC8, DOCK7, DPYSL2, DPYSL3, DTD1, ECHS1, ECI2, ECPAS, EEF1B2, EGFR, EIF2AK2, EIF2B4, EIF2S2, EIF3E, EIF3H, EIF3I, EIF5B, ELP1, EMD, ENO2, EPB41L1, EPHX1, EPPK1, ERAP2, ERGIC3, ERP29, ESYT2, ETF1, EVPL, EXOC6, EXOSC7, F11R, FAF2, FAM91A1, FBL, FDFT1, FDXR, FH, FHL1, FKBP9, FNDC3A, FSCN1, G3BP1, G3BP2, GALNT2, GAPDH, GAPVD1, GBE1, GCC2, GDI2, GDPD3, GFM1, GNAI3, GNB1, GNB2, GOT2, GPS1, GRHPR, GRWD1, GSS, GSTO1, GTF3C2, GTF3C3, H6PD, HACL2, HAGH, HCFC1, HDAC1, HDHD5, HDLBP, HK1, HLA-A, HM13, HMGB3, HNRNPA0, HNRNPA3, HNRNPAB, HNRNPC, HNRNPD, HNRNPDL, HNRNPH3, HNRNPL, HNRNPR, HNRNPUL1, HPR, HPRT1, HSD17B10, HSD17B11, HSD17B4, HSDL2, IDE, IGF2BP2, IK, ILF2, ILF3, ILKAP, IMPA1, IMPDH2, INTS1, IPO4, IPO8, ISYNA1, ITGB1, ITGB4, KHDRBS1, KHSRP, KNTC1, KPNA3, LAP3, LAS1L, LCN15, LRRC47, LRRFIP1, LSS, LYN, MAPK15, MDH2, MIA3, MOGS, MPST, MRC2, MRPL3, MRPL37, MRPS22, MSH3, MTX1, MXRA7, MYG1, NACA, NCAPH, NCCRP1, NCSTN, NDRG1, NDUFS2, NDUFS3, NDUFV1, NIBAN2, NIPSNAP1, NIPSNAP2, NOP2, NOP56, NPLOC4, NPM1, NSDHL, NT5C2, NT5DC2, NUDT21, NUP210, NUP43, NUP98, OLA1, PABPC4, PAFAH1B3, PAICS, PAK2, PAXBP1, PBRM1, PCYOX1, PCYOX1L, PDE12, PDIA6, PDXK, PELP1, PEPD, PFN1, PGAM1, PGK1, PGLS, PHB1, PIGS, PIGT, PIP, PITPNB, PLOD1, PLOD3, POLD1, POLDIP2, POLR1C, PPA1, PPA2, PPAT, PPID, PPL, PPP1CB, PPP1CC, PPP1R7, PRDX4, PRIM1, PRKAG1, PRKCSH, PRKRA, PRPF3, PRPF40A, PRPF8, PRPSAP1, PRPSAP2, PSAT1, PSIP1, PSMA4, PSMA5, PSMB4, PSMC1, PSMD11, PSMD13, PSME2, PTBP1, PTPA, PUM3, PUS1, PYCR2, QKI, QPRT, RAB21, RACK1, RAD50, RALY, RANBP1, RANGAP1, RBM12, RBM22, RBM26, RCC2, RCN1, RCN2, RDH11, RFC2, RFC4, RHOT1, RHOT2, RPL17, RPS11, RPS2, RPS23, RPS7, RPSA, RRP8, RSL1D1, RTN4, RUVBL1, RUVBL2, SAMHD1, SAMM50, SBDS, SBSN, SCAF11, SCAMP1, SCAMP3, SCRN1, SEC13, SEC23A, SEC23B, SEC24A, SEC63, SEH1L, SENP3, SERPINB1, SERPINB9, SGTA, SHTN1, SLC25A15, SLC27A2, SLC67A1, SLC75A1, SLC7A5, SMC1A, SMS, SNRNP40, SORD, SPINT2, SPTLC2, SRC, SRRT, SRSF9, SSB, SSRP1, STAG2, STIP1, STT3B, STUB1, SUPT5H, SUPT6H, SYNCRIP, SYPL1, TARBP2, TATDN1, TBC1D15, TENM3, THOP1, THYN1, TIMM44, TIPRL, TM9SF3, TMED9, TMEM120A, TMEM43, TNPO3, TOMM40, TOMM70, TOR1AIP1, TPD52L2, TRAM1, TRIP12, TRRAP, TSLIG3B, TSN, TST, TTLL12, TWF1, TXNL1, U2AF2, UBA6, UBE2T, UCHL5, UGGT1, UMPS, UNC45A, USP48, USP5, USP9X, UTP15, UTP18, UTP4, UTP6, VAT1, VDAC1, VIM, VIRMA, VPS13C, VPS45, WASHC5, WDR1, WDR3, WDR36, XPO5, XRN2, YBX1, YWHAH, ZFR, ZNF622
Column: mmc2.xlsx-Hoja1-HCT-15_enriched

Genes (79): ABCC4, ALDOC, ANK2, ARHGEF16, BCAS2, CARS1, CDC42BPG, CLPB, CLU, CPSF1, CRK, CST6, DDX17, DDX21, DDX27, DDX50, EIF3D, ERAP1, FAM120A, FANCI, FLII, FOCAD, FUBP3, FUT8, GAS1, GEMIN5, GMPS, GSR, H2BC13, HK2, IGSF1, IVNS1ABP, LANCL1, LNPEP, MACF1, ME2, MYO6, NAMPT, NCAM1, NDUFAF5, NOL11, NUP214, PDS5A, PGRMC2, PIK3CG, PLXNB2, PM20D2, POLR2B, PRB1, PRPF38A, RPL10, RPL21, RPS5, RPS9, RRBP1, SACM1L, SART1, SEC16A, SMARCC1, SMC5, SNRPD3, SPINT1, SPRR2A, SPTBN2, SRSF3, ST13, SUPT16H, TARS2, THOC1, TOP1, TTC19, UGDH, URB1, USP47, UTP20, VIL1, VWA8, XPOT, YARS1
Column: mmc2.xlsx-Hoja1-SH-SY5Y_ONLY_enriched

Paper: PMC12023888
